Paper: PMC12675418
Gene lists read by software from the paper's tables and supplementary files (Rummagene). Names were converted to human gene symbols, whatever the organism studied; row order is not kept.

Column: deaf200_supplementary_table_s3.xlsx-Sheet1-Unnamed_4
Genes (1505): A2M, ABAT, ABCA3, ABCA6, ABCC3, ABCF1, ABHD11, ABHD17C, ABLIM1, ABLIM3, ACADSB, ACAP3, ACBD5, ACE, ACOT4, ACP3, ACSL1, ACSL5, ACSM3, ACTA2, ADAM10, ADAMTS5, ADAMTS6, ADAMTS9, ADCY5, ADGRA2, ADGRF1, ADM, ADRA2A, ADSS2, AEBP1, AGFG1, AGPAT5, AGPS, AHR, AIF1L, AIMP1, AKAP13, ALDH2, ALDH6A1, ALDH8A1, ALG2, ALG9, AMIGO2, AMOTL2, ANKRD10, ANKRD12, ANKRD22, ANKRD55, ANKRD9, ANTXR1, ANTXR2, ANXA2, ANXA4, AOC1, AOC2, AOX1, AP5B1, APLP2, APOC1, APOD, APOE, APPBP2, AQP3, ARF4, ARFGAP3, ARG2, ARHGAP27, ARHGAP29, ARHGEF12, ARHGEF16, ARID5B, ARL2BP, ARL5B, ARL6IP1, ARL8B, ARL9, ARNT, ARPC1B, ARPC3, ARPC5, ARPIN, ARRDC2, ARSB, ARSL, ASCC3, ASCL2, ASL, ATG13, ATG2A, ATG9A, ATG9B, ATL3, ATM, ATOH8, ATOSA, ATP10D, ATP11A, ATP13A2, ATP13A3, ATP2C2, ATP5F1E, ATP5MK, ATP6V0A1, ATP6V0E1, ATP6V1A, ATP6V1C2, ATP8A1, AVPI1, AZGP1, B2M, B4GALNT3, B4GALT1, B4GALT5, BABAM2, BACE2, BAG1, BAIAP2L1, BAIAP2L2, BASP1, BATF3, BBC3, BCAR1, BCAS2, BCL10, BCL2A1, BCL2L10, BCL9L, BCO1, BCR, BDKRB2, BHLHE41, BICD1, BICDL1, BKGD, BLOC1S5, BMP6, BNIP3, BNIP3L, BRI3, BSPRY, BTBD6, BTG2, C10orf88, C11orf52, C11orf68, C12orf75, C15orf62, C1R, C1S, C1orf116, C1orf122, C1orf35, C2CD4A, C2CD4B, C3orf52, C4BPA, C5orf24, C5orf46, C6orf120, CA12, CABLES1, CACYBP, CADM4, CADPS2, CALD1, CALR, CAMTA2, CAPN14, CAPRIN1, CAPZA2, CARD6, CARHSP1, CASTOR1, CASTOR2, CATSPERB, CCDC117, CCDC167, CCL20, CCN1, CCNJL, CCPG1, CD248, CD36, CD44, CD55, CD58, CD59, CD63, CD68, CDA, CDC25B, CDC34, CDC42, CDC42BPB, CDC42SE1, CDCA4, CDCP1, CDH1, CDH11, CDIPT, CDK2AP2, CDK5RAP1, CDKAL1, CDKN2B, CDYL, CDYL2, CEACAM1, CEBPD, CECR2, CEMIP, CEMIP2, CERK, CFD, CFDP1, CGN, CHD2, CHDH, CHEK2, CHMP4A, CHMP4B, CHP1, CHPF, CHRAC1, CISD1, CISD2, CIT, CITED2, CKAP4, CKS2, CLCN7, CLDN1, CLDN10, CLDN14, CLDN23, CLDN3, CLDN4, CLDN7, CLEC4E, CLIC1, CLIC4, CLMP, CLTB, CLTRN, CLUH, CMPK1, CNIH4, CNNM3, CNPPD1, CNST, COL15A1, COL17A1, COL1A1, COL3A1, COL4A1, COL4A2, COL5A1, COL6A1, COL6A2, COL6A3, COMP, COMTD1, COPE, COPZ2, COTL1, COX20, COX7A1, COX7A2, COXFA4L3, CP, CPA4, CPEB4, CPNE7, CPXM1, CRAT, CREB3L2, CREBRF, CRELD2, CRIM1, CRYAB, CRYL1, CSF2RA, CSGALNACT2, CST1, CST3, CST4, CSTB, CTDSP2, CTDSPL, CTNNAL1, CTNNBIP1, CTR9, CTSA, CTSC, CTSD, CTSK, CTSV, CTTNBP2NL, CXCL13, CXCL14, CXCL2, CXCL8, CXCR4, CYB5B, CYB5R4, CYBA, CYP1A1, CYP24A1, CYP27A1, CYP3A5, CYS1, DAB2, DAD1, DAGLB, DAPK1, DAPK3, DBNDD1, DBNDD2, DCN, DCPS, DCTN5, DCTPP1, DDI2, DDRGK1, DDT, DDX39A, DDX52, DEFB1, DEGS1, DENND2C, DENND5A, DEPDC1B, DEPTOR, DERA, DES, DESI1, DHDDS, DHRS13, DHRS3, DHTKD1, DHX32, DIAPH1, DIP2A, DLG5, DMGDH, DMTN, DNAJB1, DNAJB11, DNAJB9, DNAJC15, DNAJC3, DNAJC6, DNER, DNMBP, DOCK5, DOCK8, DOK5, DPH3, DPP4, DPP9, DSTN, DTYMK, DUSP1, DUSP10, DUSP14, DUSP2, DUSP23, DUSP3, DUSP5, DYNC1I2, DYNLT3, DYSF, EDEM2, EDF1, EDN1, EDNRA, EDNRB, EDRF1, EEA1, EEF1D, EFHD1, EFNA1, EGR4, EHBP1L1, EHD2, EIF1, EIF4E3, ELAPOR1, ELF3, ELK4, ELL2, ELOC, EMC3, EMILIN1, EML4, ENDOD1, ENDOU, ENTPD5, EOGT, EPB41, EPHA2, EPS8, ERBB3, ERLEC1, ERN1, ETF1, ETHE1, ETNK1, ETS1, ETS2, EVA1B, EVC, EXPH5, F11R, F2R, FA2H, FABP3, FABP5, FAM114A1, FAM149A, FAM171A1, FAM171A2, FAM171B, FAM177A1, FAM222B, FAM241A, FAM25A, FAM3C, FAM50A, FBLN1, FBLN2, FBN1, FBXO32, FBXW5, FBXW7, FEM1B, FGB, FGD6, FGF7, FGL2, FHDC1, FKBP11, FKBP14, FLII, FLNB, FLT1, FLT3, FMNL2, FN1, FN3K, FNBP1, FNBP4, FNDC3B, FNIP2, FOSB, FOSL1, FOXA2, FOXO1, FOXP1, FOXQ1, FRMD4B, FTH1, FTL, FUCA2, FXYD2, FXYD3, G0S2, GAB1, GAB2, GABARAPL1, GABRE, GABRP, GABRQ, GADD45A, GAK, GAL3ST1, GALE, GALNT11, GAREM1, GASK1B, GAST, GCAT, GCHFR, GCNT3, GDF15, GDI1, GEM, GFPT1, GINS3, GJA1, GJB1, GLI3, GLRX3, GLT1D1, GLTP, GMFB, GMPPB, GNA13, GNAI1, GNAI3, GNB1, GNE, GNPNAT1, GOLGA3, GOLGA8A, GOLT1B, GPAT4, GPC3, GPC4, GPCPD1, GPD1L, GPR160, GPR27, GPRC5B, GPSM1, GPT2, GPX3, GPX4, GRAMD1C, GRAMD2B, GRB7, GRN, GRPEL2, GSTO1, GTF2F2, GTF3C6, GUCY1A1, GUCY1B1, GUK1, H1-0, H1-2, H2AC11, H2AC20, H2AC6, H2AC8, H2AJ, H4C3, HABP2, HAL, HAP1, HBEGF, HDAC7, HECTD1, HELZ, HERPUD2, HES4, HGSNAT, HIF1A, HIP1, HIP1R, HKDC1, HLA-A, HLA-B, HLA-C, HLA-DMB, HLA-E, HM13, HMGA1, HNMT, HOMER3, HOXA11, HPN, HPSE, HRAS, HS3ST1, HSCB, HSD17B11, HSD17B2, HSDL1, HSP90B1, HSPA13, HSPA1A, HSPA1B, HSPA5, HSPB6, HSPD1, HTATIP2, HYI, HYOU1, IBTK, ICA1, ID3, ID4, IDO1, IDS, IER2, IER3, IER3IP1, IFI35, IGF1, IGFBP1, IGFBP3, IGFBP4, IGFBP6, IGFBP7, IGSF3, IL15, IL17C, IL1R1, IL1R2, IL23A, IL6R, IL6ST, ILDR1, ILF2, IMPA2, INHBB, IRAK2, IRF2, IRF2BP2, IRGQ, IRX3, IRX5, IRX6, ISG15, ISLR, ITGA2, ITGAE, ITGB1, ITGB3, ITM2B, ITPKC, ITPRIP, ITPRIPL2, IWS1, JOSD1, JOSD2, JPT1, JPT2, JUND, JUP, KANK1, KANK2, KCNK1, KCTD5, KDELR1, KDELR3, KDM4B, KDM6B, KIAA0513, KIAA0930, KIF12, KIF13B, KIF16B, KIF1B, KIF1C, KIF22, KIFC1, KIFC3, KLF11, KLF3, KLF4, KLF5, KLF6, KLHL18, KLHL21, KLHL42, KMO, KRT23, KRT7, KRT80, KRTCAP2, KSR1, KYNU, LACTB2, LAMA4, LAMA5, LAMB1, LAMB3, LAMC1, LAMC3, LAPTM4A, LAPTM4B, LBR, LDHA, LDHD, LEPR, LEPROT, LEPROTL1, LGALS1, LGALS9B, LGMN, LIMD1, LIMS1, LIPC, LITAF, LMAN2, LMF2, LMO2, LMO7, LMOD1, LNX1, LONRF3, LPAR1, LPCAT2, LPIN3, LPP, LRATD2, LTN1, LUM, LURAP1L, LY6K, LYPD3, LYPLAL1, MACF1, MACO1, MACROH2A1, MAF, MAF1, MAFF, MAFG, MAFK, MAGIX, MAGT1, MAL2, MAN2A1, MANF, MAOA, MAP1LC3A, MAP1LC3B, MAP2K1, MAP3K2, MAP3K5, MAP4K3, MAP7, MAP7D1, MAPK13, MAPK14, MAPK6, MAPK8, MAPK8IP3, MARCKSL1, MBD2, MBTPS1, MCFD2, MCU, MCUR1, MDK, MDM4, MEAK7, MED13L, MEDAG, MEF2D, MEGF6, MESD, MET, METAP2, MFAP5, MFF, MFHAS1, MFSD2A, MGAT1, MGAT4B, MGP, MGST3, MICAL1, MICU1, MIDEAS, MIF, MIF4GD, MIGA1, MINDY2, MINK1, MITF, MLPH, MME, MMP2, MOAP1, MOCOS, MPC1, MPC2, MPST, MPZL3, MREG, MRPL15, MRPL19, MRPL37, MRPS2, MST1R, MT2A, MTCL2, MTF1, MTFP1, MTHFD1L, MTHFS, MTMR10, MTMR14, MTOR, MUC15, MUC16, MUC20, MXRA7, MXRA8, MYDGF, MYH11, MYH9, MYL12B, MYL6, MYL9, MYO1C, MYO1D, MYO6, MYO9A, MYOF, MYRIP, MZT2A, MZT2B, NAA50, NABP1, NAGA, NAPA, NAPRT, NATD1, NCCRP1, NCEH1, NCMAP, NCOA3, NCOA7, NDFIP1, NDRG1, NDUFB4, NDUFV2, NEDD4L, NEU1, NFATC2IP, NFATC4, NFIC, NFKB1, NFKBIB, NFKBID, NFKBIZ, NHERF2, NID1, NKIRAS1, NLN, NLRC5, NME2, NMRK1, NMT1, NNMT, NOS3, NOSTRIN, NOTCH2, NOX4, NPC1, NPLOC4, NPW, NR1D1, NR1D2, NR2F2, NRAS, NT5C2, NT5E, NTAN1, NUDT3, NUP58, NUPR1, NUSAP1, OAF, ODC1, OGA, ORAI1, ORMDL2, OSER1, OSR2, OST4, OSTC, OTUB2, OTUD7B, P2RY14, P4HA1, P4HB, PAEP, PAGE4, PAIP2B, PALM2AKAP2, PANX2, PAPLN, PAPSS1, PAPSS2, PARD3, PARD6B, PARM1, PAWR, PAX8, PCBD1, PCBP1, PCCA, PCDH17, PCK1, PCNX3, PCOLCE, PCSK1N, PDCD5, PDGFRA, PDGFRB, PDIA3, PDIA5, PDIA6, PDK4, PDP1, PDZD2, PDZK1IP1, PEDS1, PERP, PFDN2, PFDN4, PFKFB2, PFKL, PGAP6, PGBD5, PGGHG, PGM1, PGP, PGRMC2, PHACTR2, PHACTR4, PHAF1, PHC2, PHETA2, PHF1, PHF12, PHLDA1, PHLDB2, PHLPP1, PHYHIPL, PID1, PIGA, PIGR, PIGX, PIK3IP1, PIK3R1, PILRB, PIM1, PIM3, PISD, PKDCC, PKP4, PLA2G15, PLA2G2A, PLA2G2C, PLAAT3, PLAAT4, PLAU, PLAUR, PLCB4, PLCD3, PLEKHA1, PLEKHH1, PLEKHM1, PLEKHM2, PLIN2, PLIN3, PLK3, PLOD3, PLPP1, PLS1, PLSCR3, PLXNA3, PMEPA1, PMM2, PMP22, PNP, PNPLA2, PNRC1, POLD4, POLR2L, POMP, POMT2, PON2, POPDC3, POU5F1, PPFIBP2, PPIB, PPIC, PPM1H, PPP1CA, PPP1R12C, PPP1R14A, PPP1R14B, PPP1R15A, PPP1R15B, PPP1R3B, PPP1R3G, PPP2R1B, PPP2R5A, PPP3CC, PPP4C, PRAF2, PRDM1, PRDX4, PREB, PRKAB1, PRKAB2, PRKACB, PRRG1, PRRX1, PRSS8, PRXL2A, PSEN1, PSMA7, PSMD9, PSORS1C1, PSTK, PSTPIP2, PTBP3, PTCH2, PTGDS, PTGER2, PTPN12, PTPN14, PTPRB, PTPRK, PTPRR, PTTG1IP, PXK, PXMP2, PYCR1, QPCT, R3HDM4, RAB11A, RAB11FIP1, RAB21, RAB32, RAB40B, RAB5IF, RAB7A, RAB9A, RABAC1, RABGEF1, RALA, RAMP1, RANGAP1, RAP1GAP, RAP2B, RAPGEF3, RAPGEF5, RAPGEF6, RAPH1, RARRES1, RASA2, RASD1, RASEF, RASGRP3, RASSF1, RASSF6, RBCK1, RBM8A, RBP4, RBPMS, RCE1, RDH10, REEP3, REL, RELT, RER1, RETREG1, REXO2, RFK, RGL1, RGS20, RGS6, RHEB, RHEX, RHOA, RHOB, RHOD, RHPN2, RILPL1, RIMKLB, RIOK3, RIPK2, RIPK4, RNASE4, RNF113A, RNF141, RNF144B, RNF19A, RNF217, RNF223, RNF39, RNPEPL1, RORB, RORC, RPIA, RPL10, RPL36AL, RPN2, RPS13, RPS18, RPS23, RPS6KA5, RRAS, RRAS2, RRBP1, RTKN, RTN4, RUBCN, RUFY3, RUNX1, RXFP1, S100A1, S100A13, S100P, SAE1, SAMD1, SBDS, SBF2, SBSN, SCAMP2, SCCPDH, SCGB2A1, SCGB2A2, SCIN, SCUBE1, SDC1, SDC3, SDCBP2, SDF2L1, SEC11A, SEC11C, SEC14L1, SEC14L6, SEC24A, SEC24D, SEC61A1, SEC61B, SEC61G, SEC62, SEL1L3, SELENOK, SELENOM, SELENOS, SEM1, SEMA3E, SEMA5A, SEMA7A, SEPHS2, SERF2, SERINC2, SERP1, SERPINE1, SERPINF1, SERPING1, SERTAD2, SESTD1, SEZ6L2, SFN, SFT2D2, SGCB, SGK1, SGK2, SGPP2, SH2D4A, SH3BGRL3, SH3GLB1, SHB, SHH, SHISA2, SHKBP1, SHROOM1, SHROOM3, SIK1, SIK2, SIRPA, SLC10A3, SLC12A7, SLC15A1, SLC15A4, SLC16A1, SLC16A6, SLC16A7, SLC18A2, SLC19A2, SLC1A1, SLC1A4, SLC20A1, SLC20A2, SLC22A5, SLC25A37, SLC25A39, SLC25A51, SLC27A4, SLC30A2, SLC30A7, SLC33A1, SLC34A2, SLC35B4, SLC35E1, SLC37A2, SLC38A2, SLC38A9, SLC39A1, SLC39A7, SLC40A1, SLC43A3, SLC44A1, SLC45A4, SLC49A4, SLC4A2, SLC52A2, SLC5A1, SLC60A1, SLC6A12, SLC6A6, SLC7A2, SLC7A5, SLC8A1, SLC9D1, SLCO4A1, SLCO4C1, SLIT3, SLK, SLPI, SMAD3, SMAD9, SMAP1, SMIM29, SMIM31, SMPD1, SMPDL3A, SMS, SMTN, SMURF1, SNAI2, SNAPC1, SNIP1, SNRNP25, SNTA1, SNX10, SNX15, SNX29, SOAT1, SOCS1, SOD2, SORBS3, SPAG9, SPARC, SPATA20, SPCS2, SPCS3, SPHK1, SPINK1, SPINT1, SPINT2, SPIRE1, SPOCK1, SPP1, SPRING1, SPRY2, SPRYD4, SPSB1, SPSB3, SPTLC3, SQOR, SQSTM1, SRC, SRD5A3, SREK1IP1, SRGAP1, SRP19, SRPK1, SRPRA, SRPRB, SRRD, SSR2, SSR3, SSR4, SST, ST3GAL1, ST6GAL1, ST6GALNAC1, STAG1, STAM, STAT5A, STAT6, STC1, STEAP4, STIL, STK38, STK40, STN1, STRADB, STRAP, STRN3, STT3A, STX1A, STXBP5, SUCO, SULT4A1, SURF4, SYMPK, SYNE2, SYNPO2, SYT13, SYTL5, TAF13, TAF1C, TAGLN, TAOK1, TAOK3, TBC1D15, TBC1D2, TBCK, TBX3, TBXAS1, TC2N, TCAIM, TCF25, TCIM, TCIRG1, TCN1, TCP11L2, TEAD1, TFPI, TGFB1I1, TGFB2, TGFBI, TGIF1, TGM2, THBD, THBS1, THBS2, THSD7A, THY1, TICAM1, TIMP1, TIMP2, TIMP3, TINAGL1, TIPARP, TJP1, TLCD1, TLE1, TLE2, TLN1, TLNRD1, TLR3, TLR4, TM4SF1, TMBIM6, TMC5, TMED10, TMED2, TMED5, TMED9, TMEM125, TMEM127, TMEM140, TMEM150C, TMEM154, TMEM165, TMEM167A, TMEM170A, TMEM181, TMEM208, TMEM214, TMEM245, TMEM252, TMEM35B, TMEM37, TMEM41B, TMEM45A, TMEM50A, TMEM63B, TMEM63C, TMEM9, TMEM92, TMOD1, TMPRSS13, TMPRSS4, TNC, TNFAIP2, TNFAIP3, TNFAIP6, TNFAIP8, TNFRSF10B, TNFRSF11B, TNFSF10, TNFSF15, TNS2, TNS4, TOLLIP, TOM1, TOR1AIP2, TOR2A, TOR4A, TOX3, TP53BP2, TP53INP2, TPBG, TPCN1, TPD52L2, TPI1, TPM1, TPM2, TPST2, TPT1, TRABD, TRADD, TRAK2, TRAM1, TRAPPC10, TRIB1, TRIB3, TRIOBP, TRPC6, TRPM8, TSC22D1, TSKU, TSPAN1, TSPAN14, TSPAN8, TSPO, TSPYL2, TST, TTC39A, TTC9, TTLL12, TTN, TUBA1B, TUBA4A, TUBB, TUBD1, TUFT1, TUG1, TUT7, TWF2, TWIST2, TXNDC15, TXNDC5, TXNIP, TYMP, UBA52, UBALD2, UBB, UBE2B, UBE2D1, UBE2H, UBE2R2, UBTD2, UFD1, UGCG, UGGT1, UGGT2, UNC5CL, UQCR11, UQCRH, USP14, USP25, USP3, USP38, USP47, USP53, UTRN, VAT1, VAV2, VCAN, VEGFA, VEGFB, VEZT, VKORC1, VKORC1L1, VMP1, VNN1, VPS13C, VPS13D, VPS41, VPS4B, VPS9D1, WASF2, WEE1, WIPI1, WNT7B, WSB1, WTAP, WWC1, XBP1, YME1L1, YOD1, YTHDC1, YWHAH, ZBTB20, ZBTB43, ZDHHC5, ZDHHC6, ZDHHC7, ZEB1, ZFAND2A, ZFAND5, ZFAND6, ZFHX3, ZFP91, ZNF217, ZNF281, ZNF292, ZNF431, ZNF620, ZNF622, ZNF668, ZNF721, ZNF736, ZNF768, ZNF821, ZNF888

Column: deaf200_supplementary_table_s4.xlsx-Sheet1-Supplementary_Table_S4_Gene_Lists_of_Secretory_Epithelial_cell_hypergraph_central_clusters_and_overlapping_genes_between_tissues
Genes (182): ABI3BP, ADAMTS1, AGR2, AGR3, AHI1, ANXA1, APOA1, ARAP2, ARHGAP18, ARHGAP26, ATXN1, BCL2, BIRC3, BLTP1, BRD10, BRWD3, C3, CACHD1, CAV1, CCDC170, CCL4, CCL4L2, CCL5, CCNA1, CCSER1, CD3D, CD44, CD7, CD74, CD83, CDK5RAP2, CELF2, CEP290, CFH, CILP, CLDN1, CLU, CMC1, CNOT6L, COL18A1, COL4A2, COL6A1, CPE, CPLANE1, CRISP3, CRYBG1, CSF1, CSF3, CST7, CXCR4, CYLD, CYSLTR2, DIP2B, DNAH11, ELAPOR1, EML4, EMP1, ERBB4, ERP27, FBXO32, GALNT6, GLS, GRK3, GSTA1, H1-4, HLA-DPA1, HLA-DRA, HLA-DRB1, HLA-DRB5, HMGB2, HYAL2, IER5, IGF2BP2, IGFBP2, IGFBP7, IL4R, IL6R, INSIG1, INSR, ITGA2, ITPKC, KCNK6, KCTD12, KLHL2, KRT18, KRT8, LAMA3, LAMC2, LCN2, LONRF2, LRG1, MAP1B, MDFIC, MGAT5, MICAL3, MMP7, MSLN, MUC1, MYL9, MYLK, N4BP2, NCOA7, NFKBID, NOSTRIN, NPAS3, OTULIN, OVGP1, PCNX1, PIK3C2G, PIK3CB, PIK3IP1, PKHD1L1, PLAT, PLCB4, PLCL1, PODXL, POSTN, PPIF, PPP1R9A, PPP2R2B, PRUNE2, PTAR1, PTGS2, PTN, PTPN23, PTPN4, PUM3, RAB3IP, RALGPS2, RBM33, RBM38, REV3L, RGS1, RNASE1, RNF144B, RORA, SCGB3A1, SEMA3B, SERPINA1, SERPINA3, SERPINB9, SERPINE2, SETX, SKAP1, SLC28A3, SLC34A2, SLC40A1, SLC7A1, SLC7A11, SLC7A2, SLCO3A1, SLFN5, SLIT3, SLPI, SMCHD1, SORL1, SPARCL1, SPON2, SRBD1, SRGN, STARD4, STX11, SYNE1, SYNRG, TGM2, TIMP1, TMEM190, TNFAIP2, TNFAIP8, TNFRSF19, TNFSF10, TPPP3, TTC14, TTC39B, UACA, USP53, UTRN, VPS13A, WFDC2, ZCCHC12, ZDBF2, ZNF440

Column: deaf200_supplementary_table_s4.xlsx-Sheet1-Unnamed_1
Genes (114): ADAMTS1, AGR2, AHI1, ANKRD36B, ANXA1, AP1B1, ARHGAP26, ARRDC3, BCL2, BIRC3, BRD10, BTAF1, CAV1, CCNA1, CCNL2, CD69, CD83, CDH6, CDK5RAP2, CEP290, CLGN, CLU, CNOT6L, COL18A1, COL6A1, CPLANE1, CREB5, CRISP3, CXCL3, CXCR4, CXorf38, CYLD, DAPK2, DOCK9, ELAPOR1, EML4, EMP1, EPHA1, ERBB4, G0S2, GALNT6, GLS, HELB, IER5, IFIT2, IGF2BP2, IGFBP2, IGFBP7, INSIG1, INTS6, IRF8, ITPKC, KCNK6, KRT18, KRT8, LAMA3, LONRF2, MORN2, MSLN, MUC1, MYLK, NCOA7, NFKBID, NOM1, NPAS3, NR2F1, PCLO, PEX6, PIK3C2G, PKHD1L1, PLCB4, PLXNA4, PLXNB1, POC1B, PODXL, PPIF, PPP1R9A, PTGS2, PTN, PUM3, RAB3IP, RASGEF1B, RBM33, RBM38, RELCH, REV3L, RGCC, RNF122, RNF144B, RORA, SERPINB9, SETX, SLC34A2, SLC7A1, SLC7A2, SLCO3A1, SLFN5, SLPI, SMCHD1, SORL1, SPARCL1, SPRY1, SRGAP3, TFF3, TNFAIP2, TNFSF10, TSPYL2, UACA, USP53, UTRN, VPS13A, WFDC2, ZMAT1, ZNF611

Column: deaf200_supplementary_table_s4.xlsx-Sheet1-Unnamed_2
Genes (105): AGR2, AHI1, ANKRD36, ANXA1, ARHGAP26, ARHGEF7, ARRDC3, ATXN1, BIRC3, BLTP1, BRD10, BTAF1, C3, CCDC34, CCNL2, CD44, CD83, CDK6, CLDN1, COL18A1, COL4A2, CPVL, CRISP3, CRYBG1, CXCR4, DENND4A, DIP2A, DNALI1, ELAPOR1, ELOVL6, EML4, EMP1, FBXO32, G0S2, HMGB2, HYAL2, IER5, IGF2BP2, IGFBP7, IL6R, INSR, ITGA2, ITPKC, KCNK6, KLHL2, KRT18, KRT8, LAMC2, LENG8, MBOAT1, MGAT5, MMP7, MUC1, N4BP2, NCOA7, NFKBID, NOSTRIN, OGT, PCDH17, PGGHG, PIK3IP1, PKHD1L1, PLCB4, PLXNB1, POC1B, PODXL, PPIF, PPP1R9A, PRUNE2, PTPN23, RAB3IP, RALGPS2, RAPGEF1, RASA2, RASGEF1B, RBM33, REV3L, RIPOR2, RNASE1, RNF144B, RORA, SEMA3B, SERPINB9, SETX, SLC34A2, SLC40A1, SLC7A1, SLC7A2, SLPI, SMCHD1, STAT5A, SYNE1, TFF3, THBS1, TIMP1, TNFAIP2, TNFSF10, TSPYL2, URB1, USP53, UTRN, VPS13A, WFDC2, ZMAT1, ZNF611

Column: deaf200_supplementary_table_s4.xlsx-Sheet1-Unnamed_3
Genes (77): ABI3BP, AGR3, APOA1, ARAP2, ARHGAP18, BRWD3, CACHD1, CCDC170, CCL4, CCL4L2, CCL5, CCSER1, CD3D, CD7, CD74, CELF2, CFH, CILP, CMC1, CPE, CSF1, CSF3, CST7, CYSLTR2, DIP2B, DNAH11, ERP27, GRK3, GSTA1, H1-4, HLA-DPA1, HLA-DRA, HLA-DRB1, HLA-DRB5, IL4R, KCTD12, LCN2, LRG1, MAP1B, MDFIC, MICAL3, MYL9, OTULIN, OVGP1, PCNX1, PIK3CB, PLAT, PLCL1, POSTN, PPP2R2B, PTAR1, PTPN4, RGS1, SCGB3A1, SERPINA1, SERPINA3, SERPINE2, SKAP1, SLC28A3, SLC7A11, SLIT3, SPON2, SRBD1, SRGN, STARD4, STX11, SYNRG, TGM2, TMEM190, TNFAIP8, TNFRSF19, TPPP3, TTC14, TTC39B, ZCCHC12, ZDBF2, ZNF440

Column: deaf200_supplementary_table_s4.xlsx-Sheet1-Unnamed_4
Genes (26): ANKRD36B, AP1B1, CD69, CDH6, CLGN, CREB5, CXCL3, CXorf38, DAPK2, DOCK9, EPHA1, HELB, IFIT2, INTS6, IRF8, MORN2, NOM1, NR2F1, PCLO, PEX6, PLXNA4, RELCH, RGCC, RNF122, SPRY1, SRGAP3

Column: deaf200_supplementary_table_s4.xlsx-Sheet1-Unnamed_5
Genes (20): ANKRD36, ARHGEF7, CCDC34, CDK6, CPVL, DENND4A, DIP2A, DNALI1, ELOVL6, LENG8, MBOAT1, OGT, PCDH17, PGGHG, RAPGEF1, RASA2, RIPOR2, STAT5A, THBS1, URB1

Column: deaf200_supplementary_table_s4.xlsx-Sheet1-Unnamed_6
Genes (77): ADAMTS1, AGR2, AHI1, ANXA1, ARHGAP26, BCL2, BIRC3, BRD10, CAV1, CCNA1, CD83, CDK5RAP2, CEP290, CLU, CNOT6L, COL18A1, COL6A1, CPLANE1, CRISP3, CXCR4, CYLD, ELAPOR1, EML4, EMP1, ERBB4, GALNT6, GLS, IER5, IGF2BP2, IGFBP2, IGFBP7, INSIG1, ITPKC, KCNK6, KRT18, KRT8, LAMA3, LONRF2, MSLN, MUC1, MYLK, NCOA7, NFKBID, NPAS3, PIK3C2G, PKHD1L1, PLCB4, PODXL, PPIF, PPP1R9A, PTGS2, PTN, PUM3, RAB3IP, RBM33, RBM38, REV3L, RNF144B, RORA, SERPINB9, SETX, SLC34A2, SLC7A1, SLC7A2, SLCO3A1, SLFN5, SLPI, SMCHD1, SORL1, SPARCL1, TNFAIP2, TNFSF10, UACA, USP53, UTRN, VPS13A, WFDC2

Column: deaf200_supplementary_table_s4.xlsx-Sheet1-Unnamed_7
Genes (74): AGR2, AHI1, ANXA1, ARHGAP26, ATXN1, BIRC3, BLTP1, BRD10, C3, CD44, CD83, CLDN1, COL18A1, COL4A2, CRISP3, CRYBG1, CXCR4, ELAPOR1, EML4, EMP1, FBXO32, HMGB2, HYAL2, IER5, IGF2BP2, IGFBP7, IL6R, INSR, ITGA2, ITPKC, KCNK6, KLHL2, KRT18, KRT8, LAMC2, MGAT5, MMP7, MUC1, N4BP2, NCOA7, NFKBID, NOSTRIN, PIK3IP1, PKHD1L1, PLCB4, PODXL, PPIF, PPP1R9A, PRUNE2, PTPN23, RAB3IP, RALGPS2, RBM33, REV3L, RNASE1, RNF144B, RORA, SEMA3B, SERPINB9, SETX, SLC34A2, SLC40A1, SLC7A1, SLC7A2, SLPI, SMCHD1, SYNE1, TIMP1, TNFAIP2, TNFSF10, USP53, UTRN, VPS13A, WFDC2

Column: deaf200_supplementary_table_s4.xlsx-Sheet1-Unnamed_8
Genes (57): AGR2, AHI1, ANXA1, ARHGAP26, ARRDC3, BIRC3, BRD10, BTAF1, CCNL2, CD83, COL18A1, CRISP3, CXCR4, ELAPOR1, EML4, EMP1, G0S2, IER5, IGF2BP2, IGFBP7, ITPKC, KCNK6, KRT18, KRT8, MUC1, NCOA7, NFKBID, PKHD1L1, PLCB4, PLXNB1, POC1B, PODXL, PPIF, PPP1R9A, RAB3IP, RASGEF1B, RBM33, REV3L, RNF144B, RORA, SERPINB9, SETX, SLC34A2, SLC7A1, SLC7A2, SLPI, SMCHD1, TFF3, TNFAIP2, TNFSF10, TSPYL2, USP53, UTRN, VPS13A, WFDC2, ZMAT1, ZNF611

Column: deaf200_supplementary_table_s4.xlsx-Sheet1-Unnamed_9
Genes (31): ADAMTS1, BCL2, CAV1, CCNA1, CDK5RAP2, CEP290, CLU, CNOT6L, COL6A1, CPLANE1, CYLD, ERBB4, GALNT6, GLS, IGFBP2, INSIG1, LAMA3, LONRF2, MSLN, MYLK, NPAS3, PIK3C2G, PTGS2, PTN, PUM3, RBM38, SLCO3A1, SLFN5, SORL1, SPARCL1, UACA

Column: deaf200_supplementary_table_s4.xlsx-Sheet1-Unnamed_10
Genes (28): ATXN1, BLTP1, C3, CD44, CLDN1, COL4A2, CRYBG1, FBXO32, HMGB2, HYAL2, IL6R, INSR, ITGA2, KLHL2, LAMC2, MGAT5, MMP7, N4BP2, NOSTRIN, PIK3IP1, PRUNE2, PTPN23, RALGPS2, RNASE1, SEMA3B, SLC40A1, SYNE1, TIMP1

Column: deaf200_supplementary_table_s4.xlsx-Sheet1-Unnamed_11
Genes (11): ARRDC3, BTAF1, CCNL2, G0S2, PLXNB1, POC1B, RASGEF1B, TFF3, TSPYL2, ZMAT1, ZNF611

Column: deaf200_supplementary_table_s4.xlsx-Sheet1-Unnamed_12
Genes (46): AGR2, AHI1, ANXA1, ARHGAP26, BIRC3, BRD10, CD83, COL18A1, CRISP3, CXCR4, ELAPOR1, EML4, EMP1, IER5, IGF2BP2, IGFBP7, ITPKC, KCNK6, KRT18, KRT8, MUC1, NCOA7, NFKBID, PKHD1L1, PLCB4, PODXL, PPIF, PPP1R9A, RAB3IP, RBM33, REV3L, RNF144B, RORA, SERPINB9, SETX, SLC34A2, SLC7A1, SLC7A2, SLPI, SMCHD1, TNFAIP2, TNFSF10, USP53, UTRN, VPS13A, WFDC2

Column: deaf200_supplementary_table_s5.xlsx-Sheet1-Unnamed_3
Genes (13): ANKRD36, ANKRD36B, CLDN1, CLGN, GLS, HLA-DRB1, HLA-DRB5, MUC1, NR2F1, PEX6, PGGHG, PLXNA4, SLC7A2
